Paper: PMC9087960
Gene lists read by software from the paper's tables and supplementary files (Rummagene). Names were converted to human gene symbols, whatever the organism studied; row order is not kept.

Column: 12902_2022_1038_MOESM4_ESM.xlsx-Sheet1-TF
Caption: among them, 19 TFs appeared in more than two databases (Fig. 5B; Supplement Table **4**)  Additional file 4
Genes (218): NFAT5 STAT1 KLF9 WRNIP1 ZNF2 JUNB MAZ MXD4 BRCA1 SSRP1 NR2F1 TAL1 HOXA5 HSF1 PPARG ELK1 GATA2 ESR2 GTF2E2 SRY TFDP1 BACH1 NFE2L2 NFIC NRF1 HMGN3 HDAC8 MIXL1 MXD3 TRIM24 ZNF382 ZFP64 SREBF1 ZNF197 PDX1 ZBTB11 TGIF2 NFYA EED TBX21 OGFRL1 REL NFRKB IRF5 MLLT1 ZKSCAN1 ZNF512 IKZF1 FOXA1 KDM1A TFAP2A CEBPG RERE ID3 ESRRA SUPT5H MYNN EN1 UBTF HMGB2 FOXI1 ADM HDAC3 ZNF610 NHLH1 ARID1B LRRFIP1 PML SIRT6 IRF2 STAT3 ZNF558 CHD1 RAD21 USF2 BCL11B PHF8 NR4A1 ZFP37 CTCF HDGF EZH2 TNF ATF1 SOX5 GTF3A SIRT1 CTBP2 RNF2 BCL11A FFAR2 HNF4A USF1 SP3 SMAD4 GLIS2 BCOR ZNF407 CREB3L1 NFKB1 TFE3 ESR1 REST FOXD1 ZNF354C KLF11 PBX1 NFATC2 SMC3 HLA-DQA1 CHD4 SIN3A GATA4 HDAC11 SPI1 TP53 WT1 ZBTB7A KDM5B PLAG1 INSM1 SOX9 FOSL1 FEV ELK4 SAP30 NFIA TFAP2C JUND INSM2 RUNX3 FOXA3 FOXC1 JUN YY1 SP1 RFX5 NFIL3 RFXANK ZNF71 ZNF263 MLX L3MBTL2 RFXAP ZBTB26 SMARCA4 ELF3 NKX3-1 DRAP1 MEF2A HLF KLF1 RRAGD TRIM22 GATA3 EBF1 IRF1 E2F6 IRF4 ZNF501 SPIB FOXM1 NR4A2 SMARCA5 NR2F6 CEBPB ZNF589 ZBTB40 E2F5 ETV4 RARA HES1 ZFP2 RREB1 ELF1 ATF2 TRIM28 EGR1 RELA PTTG1 LEF1 E2F1 SRF FOXF2 TEAD1 SOX10 GLI4 FOXO3 CREB1 DMAP1 PBX2 BCL6 RCOR2 ZNF394 PRRX2 THRB GATAD1 TEAD3 NCOR1 PAX6 SUZ12 POU2F2 ZC3H11A MTA2 CCNT2 GFI1B ZBTB17 SMAD5 ZNF341 CEBPD ILF3 ZNF580 FOXL1 ZNF76 ZNF423 DNMT1 KLF16 MAX

Column: 12902_2022_1038_MOESM1_ESM.xlsx-GSE55098-The_differentially_expressed_genes_in_dataset_GSE55098
Caption: 0.05 of the data preprocessing specified in the Materials and Methods section, we identified 2**1**  Additional file 1
Genes (191): NCR3 GZMK TTC16 RUBCNL GPRC5D STEAP4 HSPA6 LGR6 TIMM23B MIX23 CXCR1 CRYZ RRAS2 TGFBR3 LRRC25 GCA KLRC3 CRISP3 SH2D2A CA4 RNF24 HHEX KRT23 LCN2 C12orf75 TNFAIP6 RRAGD ANXA3 CMTM2 MATK ARL4C KLRD1 EIF2S1 CHST12 PYGL TM6SF1 DHRS9 SH2D1B FGFBP2 CAMP CD24 MS4A3 CD96 IL2RB HLA-DQA1 ADGRE3 LAIR2 CSF2RB KLRB1 FFAR2 PPP1R2C EREG CD226 PGLYRP1 SAMD3 ZFY ELOVL6 COL18A1 ALAS1 C1orf21 CCR3 HDC DYSF BIK AQP9 CEP78 CD247 B3GNT8 LILRA2 JCHAIN SMAD7 MME EVA1C CHI3L1 SLC25A39 TNFRSF10C HLX BTNL8 CST7 LAG3 GZMA F2R NKG7 NLRP2 CPA3 CSF3R FRAT2 AKR1C3 AREG RETN ADGRG3 CEBPA ENPP5 ID3 SLAMF7 CD160 SH2D1A CCL5 PRSS23 CCL4 PDGFD LRG1 GNLY CACNA2D2 CD3G KLRG1 TNFAIP3 SMKR1 LTF TSPOAP1 STAT4 EOMES ABCB1 GZMM TBX21 MTPN DUSP2 SBK1 NCF4 COL6A3 CTSW NFE2 HLA-DQB1 B3GAT1 PTGDR OLIG1 HBD MANSC1 DLG5 DDX3Y SIRPB2 CLIC3 TNF CD180 ZNF595 GZMB PROK2 KCNJ2 EIF1AY SELENBP1 ZBTB16 IL18RAP ADM OSCAR SYTL2 GZMH PTGDS PRDM1 QPCT GPR171 CEACAM1 SLPI NRBF2 IGLL5 RGS9 TOGARAM2 ZNF831 DTX4 S1PR5 PTPRM CXCL1 RNASE3 CMC1 TIGIT SLC25A37 CYP4F3 PIK3R6 P2RY13 IFNG DGAT2 ADGRG1 ZNF600 JAKMIP1 KLRF1 EEF1D NAP1L5 SMAGP CD7 MSRB1 ACSL1 CREB5 FEZ1 ENPP4 PRF1 DDIT4 MMP9 CEACAM8 OGFRL1 KCNJ15 CLC S100P

Column: 12902_2022_1038_MOESM1_ESM.xlsx-GSE33440-The_differentially_expressed_genes_in_dataset_GSE33440
Caption: 0.05 of the data preprocessing specified in the Materials and Methods section, we identified 2**1**  Additional file 1
Genes (506): TIGAR CALM1 SIVA1 DECR1 ARRDC4 TMEM170A MSRB1 SH3GLB1 EHD1 MNDA RNASE6 TXNDC11 KANSL2 TENT5A HVCN1 HLA-DRB4 GID8 ANKRD49 SEC23B C8orf76 DPEP2 YOD1 EIF1 PDZD8 IMP3 IRAK1 MED10 RAB34 C3AR1 REC8 SPTSSA TIPE2 CHMP4B TUBB TLE3 ETS2 HFE INTS3 IPO8 GPBAR1 GNG11 ID2 CSF1R SPOCK2 CSF2RA HSPA5 RYBP THUMPD2 TSPAN33 POLR2J GPR162 TMED5 IGF2R JAML PLCG2 ARID3B PDHB TMBIM4 ETFA FEM1C IKZF5 RIOK3 FAM120B CLEC2B DDX39A DNAJC3 NLRP12 SCIMP ZNF800 DNAJB11 LPXN CTRL ARHGAP15 FES TRIM11 ANG RPUSD3 NUAK2 ARFGEF2 C3orf38 MCEMP1 STX11 FBP1 ZBED4 RSL24D1 PARP4 SYNCRIP NACC2 SLC35B1 PITHD1 PID1 SESTD1 LDLR SYS1 LMNA SCO2 SRF AARS1 ADCY3 GLRX SPATA20 ZNF317 WDFY1 CACNA2D3 UBXN6 TM9SF4 CCL3L1 DYNLL2 CHST15 PLAC8 VNN2 SWAP70 TST BTK VIPR1 BRSK1 ADORA2A NADK XPC COPA ZNF668 ZNF207 FHOD1 PSMD9 CD300A SPHK1 INSIG1 TINF2 CHST7 CCDC12 FUCA1 VPS37D ATP6V1B2 MAP1LC3B MTARC1 NXT1 BHLHE40 NDUFA8 FEM1B BIN1 ELL TBXAS1 ANKDD1A SNRPA1 RAB2A ABI3 ZC3H4 ASH2L SAMD9L PSD4 KMT5A FFAR2 BLTP3B UBXN2A RRAGD ECH1 MIF VNN1 MGST2 H2AC25 MAPK6 ATP1B1 ZBTB48 USP3 FHIP1B STAT6 PIM2 SAC3D1 CCL3L3 PLCL2 ARIH1 PDK4 DNTTIP1 COQ2 IRS2 RABEP1 IRF2BPL WDR43 RAB10 IKBKG RAD23B TNF CXXC5 PATL1 ASGR1 EEF1G ADRB2 PTGS2 NFKBIA BUD23 WAS TPCN2 WBP1L LRRC8C ST6GALNAC6 NABP1 PLEKHO2 SLC7A5 MIDN PLCB2 STX1A CYBC1 UBAP2L KLF2 CDC42EP4 TRAPPC3 FPR1 LCOR TLR4 DCAF7 HSBP1 MIS18BP1 NRAS DUSP12 SRXN1 HK3 TRAPPC12 ZBTB33 ARHGAP30 UBAP1 PEX11B FKBP15 VEZF1 MX2 SMDT1 BEST1 RMND5A SF3B3 CEP170 CD33 ZNF296 RALB SSH2 GNA15 NECAP2 ZC3H12A LEPROT EGR2 CBX6 ACTR2 SLC35A1 OSTF1 ATP6V1D GATAD2A FUT4 OXR1 IDS PPP1R11 MARCKSL1 DHRS3 FRAT2 CCL3 TMEM167B CPT2 PAFAH1B1 ATXN2 METTL13 SLC27A3 TOMM5 BRPF1 COQ5 LARP4B IGSF6 TTC31 IDH1 RNF10 RUSF1 ZNF787 CEMIP2 SERTAD1 SNRNP27 INPP5D NLRC4 RAB11FIP2 RAB5B COQ10B UBTD1 CD93 GP9 AMD1 ADNP2 GFRA2 GYPC PSME4 ATF4 HLA-DRB1 C1orf162 ARHGEF6 ITM2C RUNX3 P2RX4 PPP1R14B SRSF7 IER5 SMAP2 RELB SMAD7 APEH TFRC BAG3 GLMP ID1 HCK CNDP2 UBE2M ZFP36L2 CASP1 E2F3 TRAF3IP3 GIMAP5 SLC16A3 BCL3 MITD1 B4GALT3 SMCO4 MAP1S SPTLC2 LZTR1 NUFIP2 SLC30A1 CCND2 REEP5 TFCP2 WASHC3 GTPBP4 CDKN2D GIMAP7 KLRB1 GMEB2 HNRNPUL2 PRR7 SPIDR TLR5 KLF9 SH2B2 COQ9 CBLL1 GRPEL1 TMEM71 TBK1 DUSP5 ATG16L2 VPS37B SDF2L1 YWHAQ DCAF12 IFNAR1 CLP1 NAGK EHD4 PLEKHM2 DNASE2 PAK1 UBE2L3 TNFRSF10A UBALD2 SPG11 TMEM9B CARD19 FGD3 UCP2 PADI4 JUN APBB3 FOLR3 ATG16L1 ADM ARPC1A WDR45B PLA2G7 RGS18 DDA1 AKAP8 SPOUT1 FAM111A SMIM14 HLA-DQB1 RNF138 HNRNPC PIM1 NRIP1 IRF1 KYNU ANTXR2 PPP1R2 CD82 XKR8 MS4A7 CYB561D2 LONRF1 MAFG SNIP1 NINJ1 IRAK2 APEX2 BCL7B SETD1A PCID2 ZDHHC1 APBB1IP USP36 DNAJC13 TCN2 RIPOR2 PTPN1 RBL2 FIG4 DCP1A VDAC3 UBE2J1 SERTAD2 WDR82 ID3 STK38 CAMSAP1 TPRG1L FHIP2A GMFB IER5L LYRM1 P2RY8 GPRIN3 SLC35B2 SLC25A36 TFAM USP39 CX3CR1 RBM38 GIMAP8 MARCO RBM14 KRT10 FPR2 IRF2BP2 RXRA HSPA8 CEBPD OAF NDUFB3 SDAD1 TMEM51 MAPK1 RNF19B PRNP POLD4 ATG7 PTGES HSD17B4 BNIP2 EMP1 ZBTB7B CRY2 RPA2 GLIPR1 OXSR1 PHF13 RCSD1 EIF1B CTSL ATP6V0E1 OAS1 KPNA4 DGLUCY VPS35 HSP90B1 DYNLL1 TNFRSF12A SMAD6 SLC35A5 FKBP5 RGCC GIMAP4 HIC1 ARL2 MMD ATP2A2 CLCF1 MED20 CD81 PTGER2 ARPC5L SNX27 HNRNPA0 NFE2 MS4A6A NAPSA OGFRL1 ZBTB43 MNT CYBRD1 FEZ2 ITCH AKNA COPB2 CITED4 FASTKD5 DARS1 DYNC1I2 DDX23 PRDX3 HLA-DQA1 SKIC8 SETDB1 TAF4 TBC1D14 RAB7A

Column: 12902_2022_1038_MOESM3_ESM.xlsx-starBase_v2_0-hub_gene
Caption: and then visualized the network with Cytoscape software. Among them, 25 miRNAs targeted ADM, **3**  Additional file 3
Genes (6): RRAGD ID3 TNF HLA-DQA1 ADM OGFRL1

Column: 12902_2022_1038_MOESM3_ESM.xlsx-miRTarBase_v8_0-hub_gene; 12902_2022_1038_MOESM3_ESM.xlsx-TarBase_v8_0-hub_gene
Caption: and then visualized the network with Cytoscape software. Among them, 25 miRNAs targeted ADM, **3**  Additional file 3
Genes (7): OGFRL1 FFAR2 HLA-DQA1 TNF ADM RRAGD ID3
